Paper: PMC10280324
Gene lists read by software from the paper's tables and supplementary files (Rummagene). Names were converted to human gene symbols, whatever the organism studied; row order is not kept.

Column: Supplementary_Data2.xlsx-supplementary_Table_S2-Unnamed_1
Caption: Using |MM|>0.8 and |GS|>0.8 as cut-off values, 40 genes were identified as hub genes (**Table SII**)  Hub genes in WGCNA analysis
Genes (40): ABCG2 AKAP13 ARHGEF12 ATP2A2 C1orf162 CCND2 CHPT1 COL21A1 CPED1 DOCK1 DST FCER1G FCGR3A GOLIM4 HDAC9 HMOX2 INPP4B ITIH5 KIDINS220 KIF13A LYVE1 MAGI1 MYH6 PDE5A PLCE1 PRDX6 RPF2 S100A9 SEC31A SERPINA3 SMOC2 SORBS2 STEAP4 SVIL TNIK TUBA3D TUBA3E USP11 ZEB1 ZFYVE16

Column: Supplementary_Data3.xlsx-supplementary_Table_S3-Table_SIII_Significant_DEGs_in_GSE79962
Caption: with DCM-induced HF were then screened with 40 genes being defined as significant DEGs (**Table SIII**)  Significant DEGs in GSE79962
Genes (41): AQP4 ASPN CD163 CORIN DHRS7C EGR1 F13A1 F5 FMOD FRZB HBA2 HBB HMGCS2 ID1 LUM LYVE1 MLLT11 MXRA5 MYH6 NEB NPPA NPR3 OGN PHLDA1 PLA2G2A PLCE1 POSTN PTN RNASE2 S100A8 S100A9 SERPINA3 SFRP4 SMOC2 TGFB2 THBS4 TNNI1 TNNT1 TUBA3D TUBA3E VSIG4

Column: Supplementary_Data1.xlsx-supplementary_Table_S1-Table_SI_The_primers_used_in_this_study
Caption: was used as an endogenous loading control (31). The primers used are listed in **Table SI**  The primers used in this study
Genes (11): GAPDH LYVE1 MYH6 NPPA NPPB PLCE1 S100A9 SERPINA3 SMOC2 TUBA3D TUBA3E
